Paper: PMC4826192
Gene lists read by software from the paper's tables and supplementary files (Rummagene). Names were converted to human gene symbols, whatever the organism studied; row order is not kept.

Column: oncotarget-07-4093.nxml--RTK_target
Caption: Figures **1**  In vitro kinase inhibition profile of MGCD516 (Sitravatinib)AxlMERMETVEGFR2 (KDR)VEGFR1 (FLT1)VEGFR3 (FLT4)FLT3KITPDGFRαPDGFRβDDR1DDR2RETTRKA (NTRK1)TRKB (NTRK2)EPHA2EPHA3EPHA4EPHB2EPHB4FYNRONROSSRCTIE2YESPYK2BTKEPHB3INSRHCKFERLTKFESFMSABLIGF1RARGFGFR1FGFR2FGFR3FGFR4ITKERBB1ERBB2ERBB4EPHA1EPHB1FAKJAK1JAK2JAK3ALKSYKZAP70
Genes (44): ALK, BTK, CSF1R, DDR1, DDR2, EGFR, EPHA1, EPHA2, EPHA3, EPHA4, EPHB1, EPHB2, EPHB3, EPHB4, ERBB2, ERBB4, FER, FES, FGFR1, FGFR2, FGFR3, FGFR4, FLT3, FYN, HCK, IGF1R, INSR, ITK, JAK1, JAK2, JAK3, KIT, LTK, MERTK, MET, MST1R, PTK2, PTK2B, RET, ROS1, SRC, SYK, TEK, ZAP70
